Paper: PMC8351546 (part 3 of 3)
Source: Rummagene, which extracts columns of genes from supplementary tables. Genes are given as human symbols even where the study used another organism, and not in the table's order.

Column: mbc-32-1221-s002.xlsx-raw_data-Gene_Symbol_9; mbc-32-1221-s002.xlsx-S_only-Gene_Symbol; mbc-32-1221-s002.xlsx-S_only-Gene_Symbol_1
Caption: Click here for additional data file
Genes (1278): AAK1, AASDHPPT, ABCA12, ABCD3, ABCE1, ABCF1, ABCF3, ABI1, ABL2, ABLIM1, ABLIM2, ABLIM3, ABR, ACACA, ACACB, ACADVL, ACIN1, ACLY, ACOT7, ACOT9, ACTG1, ACTN1, ACTN3, ACTN4, ADAR, ADD1, ADD3, ADPRM, ADRM1, AFAP1, AFDN, AFF2, AFTPH, AGFG1, AGO2, AGO3, AHCTF1, AHCYL1, AHCYL2, AHNAK, AHR, AHSA1, AJUBA, AKAP1, AKAP11, AKAP12, AKAP13, AKAP9, ALDH1A1, ALMS1, AMOTL1, AMPD2, ANAPC1, ANK3, ANKLE2, ANKRD17, ANKRD28, ANKRD52, ANKS1A, ANKS4B, ANLN, ANXA1, ANXA2, AP2B1, AP3B1, AP3B2, AP3S1, AP3S2, AP4E1, APBB2, APOBR, APPL1, ARAF, ARAP3, ARCN1, ARF1, ARF4, ARF5, ARF6, ARFGAP1, ARFGAP2, ARFGAP3, ARFGEF1, ARFIP1, ARFIP2, ARHGAP1, ARHGAP12, ARHGAP21, ARHGAP29, ARHGAP31, ARHGAP32, ARHGAP35, ARHGAP39, ARHGAP42, ARHGDIA, ARHGEF16, ARHGEF28, ARHGEF5, ARHGEF6, ARHGEF7, ARL1, ARL15, ARPC1B, ARPC4, ARX, ASAP1, ASAP2, ASCC3, ASF1B, ASMTL, ASNS, ATG2A, ATG2B, ATG3, ATP1A1, ATP2A1, ATP4A, ATP5F1A, ATP5F1B, ATP6V1A, ATP6V1B2, ATXN10, ATXN2, ATXN2L, AURKA, BACH1, BAIAP2, BAIAP2L1, BCAR1, BCAR3, BCAS1, BCAS3, BCAT1, BCR, BDNF, BICC1, BICD2, BIRC6, BLMH, BLTP3B, BLVRA, BMP2K, BPNT1, BRAF, BRCA1, BRCA2, BRIP1, BUB1, BUB1B, BZW2, C1orf116, C1orf198, C6orf132, CACUL1, CAD, CALCOCO2, CAMK2D, CAMK2G, CAMSAP1, CAMSAP2, CAMSAP3, CAND1, CAP1, CAPG, CAPRIN1, CAPZA1, CAPZA2, CAPZB, CARD11, CARD6, CARMIL1, CARS1, CASP8, CAST, CAT, CAV1, CAVIN1, CC2D1A, CC2D1B, CCDC102A, CCDC186, CCDC22, CCDC43, CCDC6, CCP110, CCT2, CCT3, CCT4, CCT5, CCT6A, CCT8, CD2AP, CDC123, CDC16, CDC20, CDC25C, CDC37, CDC37L1, CDC42BPB, CDH20, CDK1, CDV3, CEBPZ, CECR2, CELF1, CENPH, CEP152, CEP164, CEP170, CEP170B, CEP350, CEP41, CEP43, CEP55, CEP68, CEP85, CEP97, CFAP36, CFAP43, CFL2, CGN, CHAMP1, CHMP2B, CHMP4B, CHMP5, CIAPIN1, CIP2A, CKAP2, CKAP2L, CKAP5, CLASP1, CLASP2, CLIC1, CLINT1, CLIP1, CLIP2, CLMN, CLTC, CNN2, CNN3, CNNM2, CNOT1, CNOT11, CNOT12, CNOT2, CNOT6, CNOT8, COBL, COBLL1, COG1, COL17A1, COPA, COPB1, COPB2, COPG2, CORO1B, CORO1C, CORO7, CPAP, CPEB4, CPNE5, CPSF3, CRIP2, CRMP1, CSDE1, CSK, CSNK1A1, CSRP1, CSTF2, CTDSP2, CTNNA1, CTNNB1, CTNND1, CTTN, CTTNBP2, CTTNBP2NL, CTU2, CUL4A, CUX1, CXADR, CYLD, CYP1B1, CYP4A11, CYP4F22, DAB2, DBN1, DBNL, DBT, DCLK1, DCP1A, DCP1B, DCTN1, DCTN2, DCTN4, DDX17, DDX19A, DDX39B, DDX3X, DDX4, DDX41, DDX59, DDX6, DENND2C, DENND4C, DENND6A, DENND6B, DEPDC7, DES, DGKA, DHX29, DHX38, DIAPH2, DKC1, DLG1, DLG5, DLGAP5, DLST, DMD, DNAJC13, DNM1L, DOCK1, DOCK5, DOCK6, DOCK7, DOK1, DPYSL2, DPYSL3, DRG1, DRG2, DSC2, DSC3, DSG2, DSP, DST, DVL2, DVL3, DYNC1H1, DYNC1I2, DYNC1LI1, DYNC1LI2, ECE2, ECHDC1, ECT2, EDC3, EDC4, EEF1D, EEF2, EEF2K, EFHD1, EFHD2, EFL1, EFNB1, EFTUD2, EGFR, EHBP1, EHBP1L1, EHD1, EHD3, EIF2A, EIF2AK2, EIF2AK3, EIF2B1, EIF2S1, EIF3A, EIF3C, EIF3D, EIF3E, EIF3F, EIF3G, EIF3H, EIF3J, EIF4B, EIF4EBP3, EIF4G1, EIF4G2, EIF4G3, EIF5, EIF5A, ELP1, ELP4, EMD, EML4, EMSY, ENAH, ENDOD1, ENO2, EP400, EPB41, EPB41L1, EPB41L2, EPB41L5, EPG5, EPHA2, EPN2, EPRS1, EPS15, EPS15L1, EPS8, EPS8L1, EPS8L2, ERBB2, ERBIN, ERC1, ERCC6L, ESRP1, ESYT1, ESYT2, ETF1, EVL, EVPL, EXO5, EXOC4, EXOC7, EXOSC10, EXOSC9, EZR, FAM107B, FAM110B, FAM114A2, FAM120A, FAM135A, FAM184B, FAM193A, FARSB, FASN, FCHO2, FERMT2, FGD4, FGD6, FHIP1A, FHL2, FHOD1, FIGNL1, FKBP15, FLNA, FLNB, FLNC, FLOT2, FLRT2, FLT1, FNBP1L, FOXO1, FOXO3, FRMD4B, FRYL, FUBP3, FXR1, FYCO1, G3BP1, G6PD, GAB1, GAK, GAPVD1, GARRE1, GBE1, GBP6, GCLC, GCN1, GDI2, GEMIN5, GEN1, GFAP, GGA3, GIGYF2, GINS4, GIT1, GIT2, GLO1, GLRX3, GMPS, GNB2, GOLGA3, GOLGA4, GOLGA5, GOLGB1, GOLPH3L, GPATCH1, GPBP1L1, GPRIN1, GPSM2, GRAMD2B, GRK2, GSPT1, GTF2A1, GTSE1, H1-4, H2AX, H3-3B, HACD3, HADHA, HAUS3, HAUS6, HAUS8, HBS1L, HCFC1, HDLBP, HEATR5B, HEBP1, HELLS, HELZ, HGS, HIVEP1, HIVEP2, HMMR, HNF1B, HNRNPA1, HNRNPA2B1, HNRNPA3, HNRNPAB, HNRNPD, HNRNPF, HNRNPH1, HNRNPH2, HNRNPL, HNRNPM, HNRNPR, HNRNPU, HPS5, HS1BP3, HSP90AA1, HSP90AB1, HSPA1A, HSPA4, HSPA4L, HSPA5, HSPA8, HSPA9, HSPD1, HSPH1, IARS2, IBTK, IDO1, IFFO2, IFIH1, IFRD1, IFT74, IGBP1, IK, ILKAP, IMPDH2, INPP5B, INPP5F, INPPL1, INTS7, IPO7, IQGAP1, IRAK1, IRS2, ISG15, IST1, ITGA2, ITGAX, ITGB1, ITPRID2, ITSN2, JCAD, JPT1, JUND, JUP, KANK1, KANK2, KIAA0930, KIAA1191, KIAA1217, KIAA1671, KIDINS220, KIF11, KIF13B, KIF14, KIF15, KIF1B, KIF23, KIF2C, KIF5A, KIF5B, KLC1, KLHL13, KNL1, KNTC1, KPNA3, KPNA4, KPNB1, KRT10, KRT14, KRT18, KRT19, KRT23, KRT78, KRT8, KRT80, KTN1, LAD1, LARP1, LARP1B, LARP4, LASP1, LATS1, LBR, LIMA1, LIMD1, LIMS1, LLGL1, LMNA, LMO7, LPP, LRBA, LRCH3, LRRC7, LRRFIP2, LRSAM1, LSM14B, LTA4H, LTV1, LUZP1, LYPLA2, LZIC, LZTS2, MACC1, MACF1, MADD, MAGED1, MAGED2, MAGI3, MAP2, MAP3K1, MAP3K7, MAP4, MAP4K4, MAP7, MAP7D1, MAP7D3, MAPK8IP3, MARVELD2, MAST4, MASTL, MAT2A, MB21D2, MCCC1, MDM4, MED13, MED15, MED23, MET, MFAP1, MGA, MICAL3, MICALL2, MID1IP1, MINK1, MIOS, MISP, MITF, MKI67, MLXIP, MNMIP1, MOB1B, MPDZ, MPHOSPH10, MPHOSPH8, MPP1, MRE11, MRPS31, MRTFA, MRTFB, MSN, MTCL1, MTFR1, MTFR1L, MTFR2, MTHFD1, MTMR3, MTMR4, MTR, MTUS1, MVP, MX2, MYH10, MYH11, MYH14, MYH9, MYO19, MYO1B, MYO1C, MYO1D, MYO1E, MYO6, MYO9A, MYOF, N4BP1, N4BP2, NACA, NANP, NAP1L1, NAP1L4, NAV1, NAV2, NAV3, NCAPG, NCAPH, NCK1, NCKAP5, NDC80, NDRG1, NDUFAF7, NECAP2, NECTIN2, NEDD1, NEDD4, NEDD4L, NEFH, NEFM, NEK1, NEK9, NEXN, NF2, NHERF1, NHP2, NHS, NHSL1, NIBAN2, NMT1, NOTCH2, NPLOC4, NPM1, NQO1, NRM, NT5C2, NUCLEOLIN, NUDC, NUDT5, NUFIP2, NUMA1, NUMB, NUMBL, NUP133, NUP153, NUP188, NUP205, NUP214, NUP54, NUP58, NUP62, NUP88, NUP98, OBI1, OCRL, OFD1, OGA, OGDH, OGDHL, OPTN, OSBPL10, OSBPL11, OSBPL3, OSBPL9, OSTF1, OTUD4, OXR1, OXSR1, PABPC1, PABPC1L, PABPC4, PACS1, PAICS, PAK1, PAK2, PAK3, PALLD, PALM, PALM2AKAP2, PALM3, PALS1, PAN3, PARD3, PARD3B, PARG, PARVA, PASK, PATJ, PATL1, PBDC1, PC, PCBP1, PCBP2, PCBP3, PCBP4, PCCA, PCCB, PCDH1, PCLO, PDAP1, PDCL3, PDE4DIP, PDLIM1, PDLIM5, PEAK1, PEX3, PEX5, PFKL, PFKM, PFN1, PHACTR4, PHAF1, PHLDB1, PHLDB2, PHYHIPL, PICALM, PIK3C2A, PKLR, PKM, PKN1, PKN2, PKP2, PKP3, PKP4, PLA2G4A, PLAA, PLEC, PLEK2, PLEKHA5, PLEKHA6, PLEKHG3, PLEKHH2, PLEKHN1, PLEKHO2, PLIN2, PLIN3, PLK1, PNPLA8, POLA1, POLR2A, POLR2B, POLRMT, PPAT, PPFIBP1, PPID, PPL, PPME1, PPP1CC, PPP1R12A, PPP1R13B, PPP1R13L, PPP1R15B, PPP1R9A, PPP1R9B, PPP2R2A, PPP2R3A, PPP2R5A, PPP2R5D, PPP3CA, PPP3CB, PPP4R1, PPP6R1, PPP6R2, PPP6R3, PRDX1, PRDX2, PRDX4, PRDX6, PRIM2, PRKAR2A, PRMT5, PRPF40A, PRPH, PRR9, PRRC1, PRRC2A, PRRC2B, PRRC2C, PRUNE1, PSD3, PSMB10, PSMD1, PSMD14, PSMD2, PTBP1, PTBP3, PTK2, PTPN12, PTPN13, PTPN14, PTPN23, PTPN6, PUF60, PUM1, PUM2, PXN, PYM1, RAB10, RAB11FIP1, RAB11FIP2, RAB11FIP5, RAB1A, RAB3GAP2, RAB5B, RABGAP1, RACK1, RAD21, RAI14, RAN, RANBP2, RANBP3, RAP2A, RAP2B, RAPGEF2, RAPGEF6, RAPH1, RASA1, RASAL1, RASAL2, RBBP6, RBM22, RBM44, RBM47, RBSN, RC3H1, RDX, RERE, RGL3, RHEB, RIC8B, RINT1, RIPK1, RIPOR3, RNF121, RNF214, RNF25, ROCK1, ROCK2, ROGDI, RPA1, RPAP3, RPL11, RPL12, RPL15, RPL22, RPL23, RPL3, RPL6, RPL9, RPLP0, RPRD2, RPS14, RPS16, RPS17, RPS2, RPS20, RPS23, RPS27L, RPS3, RPS3A, RPS6KA1, RPS6KC1, RPS8, RRM2, RRM2B, RTN4, RUFY1, RUVBL1, S100A11, S100A6, SACK1B, SACK1H, SAMD4B, SASS6, SCAMP1, SCEL, SCFD1, SCFD2, SCRIB, SCYL1, SCYL2, SDCBP, SEC13, SEC14L2, SEC16A, SEC22B, SEC23IP, SEC24A, SEC24B, SEC31A, SECISBP2, SECISBP2L, SERBP1, SERPINH1, SF1, SF3A3, SF3B1, SF3B3, SFN, SGSM3, SH3BP2, SH3BP4, SH3GL1, SH3KBP1, SH3PXD2A, SH3PXD2B, SH3RF1, SHCBP1, SHROOM1, SHROOM2, SHROOM3, SHROOM4, SIK3, SIKE1, SIMC1, SIPA1, SIPA1L1, SIPA1L2, SIPA1L3, SKA1, SKA3, SKP1, SLAIN2, SLC12A6, SLC16A7, SLC20A1, SLC25A31, SLC2A1, SLC30A6, SLC4A7, SLC7A6OS, SLC9A3, SLITRK4, SLITRK5, SLK, SMAD9, SMAP1, SMC4, SMCR8, SMG7, SMG9, SMTN, SMYD4, SNAP23, SNAP29, SNAP91, SNCG, SND1, SNF8, SNRPD2, SNRPE, SNRPF, SNRPN, SNUPN, SNX1, SNX2, SNX27, SNX5, SNX6, SNX7, SNX9, SORBS1, SORBS2, SOWAHC, SPAG5, SPAG9, SPART, SPATA2, SPC25, SPDL1, SPECC1L, SPICE1, SPTAN1, SPTBN1, SPTBN2, SPTBN4, SQOR, SQSTM1, SRBD1, SREBF2, SRGAP1, SRGAP2, SRP54, SRP68, SRPRA, SSH1, SSH2, SSH3, SSR4, SSRP1, STAM, STAMBP, STAMBPL1, STARD13, STAT1, STAT2, STAT3, STAT5A, STAT6, STAU1, STAU2, STIL, STIM1, STK10, STK24, STMN1, STOM, STRIP1, STRN, STRN3, STRN4, STXBP5, SVIL, SWAP70, SYAP1, SYK, SYMPK, SYNCRIP, SYNE2, SYNJ1, SYNJ2, SYNM, SYNPO, SYNRG, SYTL2, SYTL4, SYTL5, TAB1, TAB2, TACC1, TACC2, TACC3, TAF15, TAF7, TAF9, TAGLN, TAGLN2, TANC1, TANC2, TANK, TARDBP, TARS3, TBC1D10A, TBC1D10B, TBC1D15, TBC1D5, TBCB, TBCC, TBCE, TCF12, TCP1, TDRP, TEKTL1, TES, TFCP2, TFDP1, TFG, TGS1, THBS1, TIMM44, TIPRL, TJP1, TJP2, TKT, TLN1, TLN2, TMEM33, TMF1, TMOD3, TMPO, TNK1, TNPO1, TNPO2, TNRC6A, TNRC6B, TNS1, TNS3, TNS4, TOB2, TOP2A, TOP2B, TOR1AIP1, TOX4, TP53BP2, TPMT, TRAP1, TRAPPC12, TRAPPC9, TRIM25, TRIM4, TRIO, TRIP11, TRIP4, TRIP6, TSC1, TSC22D1, TTC28, TTF2, TTK, TUBA1C, TUBA4A, TUBB, TUBB1, TUBB2B, TUBB3, TUBB4B, TUBB6, TUFM, TWF1, TWF2, TXN, TXNIP, UACA, UBA5, UBAP2, UBAP2L, UBC, UBE2O, UBP1, UBR4, UBXN4, UCP3, UEVLD, UNC45A, UNK, UPF1, UPRT, USH1C, USO1, USP10, USP14, USP15, USP4, USP47, USP5, USP6NL, USP7, USP8, UTP14A, VAPA, VASP, VCL, VCP, VCPIP1, VDAC2, VDAC3, VIM, VPS13C, VPS37A, VPS8, WASF2, WASHC2C, WASL, WDR36, WDR37, WDR43, WDR45, WDR77, WEE2, WIPI1, WIPI2, WNK1, WWC1, WWTR1, XAB2, XIAP, XRN1, YTHDC2, YTHDF2, YTHDF3, YWHAZ, ZC3H14, ZC3H7A, ZC3HAV1, ZFHX3, ZFP36L2, ZFP91, ZFR, ZFYVE1, ZFYVE16, ZFYVE19, ZNF148, ZNF598, ZNF638, ZW10, ZWILCH, ZYX

Column: mbc-32-1221-s002.xlsx-ratio-Gene_Symbol_9; mbc-32-1221-s002.xlsx-ratio-Gene_Symbol_10
Caption: Click here for additional data file
Genes (1280): AAK1, AASDHPPT, ABCA12, ABCD3, ABCE1, ABCF1, ABCF3, ABI1, ABL2, ABLIM1, ABLIM2, ABLIM3, ABR, ACACA, ACACB, ACADVL, ACIN1, ACLY, ACOT7, ACOT9, ACTG1, ACTN1, ACTN3, ACTN4, ADAR, ADD1, ADD3, ADPRM, ADRM1, AFAP1, AFDN, AFF2, AFTPH, AGFG1, AGO2, AGO3, AHCTF1, AHCYL1, AHCYL2, AHNAK, AHR, AHSA1, AJUBA, AKAP1, AKAP11, AKAP12, AKAP13, AKAP9, ALDH1A1, ALMS1, AMOTL1, AMPD2, ANAPC1, ANK3, ANKLE2, ANKRD17, ANKRD28, ANKRD52, ANKS1A, ANKS4B, ANLN, ANXA1, ANXA2, AP2B1, AP3B1, AP3B2, AP3S1, AP3S2, AP4E1, APBB2, APOBR, APPL1, ARAF, ARAP3, ARCN1, ARF1, ARF4, ARF5, ARF6, ARFGAP1, ARFGAP2, ARFGAP3, ARFGEF1, ARFIP1, ARFIP2, ARHGAP1, ARHGAP12, ARHGAP21, ARHGAP29, ARHGAP31, ARHGAP32, ARHGAP35, ARHGAP39, ARHGAP42, ARHGDIA, ARHGEF16, ARHGEF28, ARHGEF5, ARHGEF6, ARHGEF7, ARL1, ARL15, ARPC1B, ARPC4, ARX, ASAP1, ASAP2, ASCC3, ASF1B, ASMTL, ASNS, ATG2A, ATG2B, ATG3, ATP1A1, ATP2A1, ATP4A, ATP5F1A, ATP5F1B, ATP6V1A, ATP6V1B2, ATXN10, ATXN2, ATXN2L, AURKA, BACH1, BAIAP2, BAIAP2L1, BCAR1, BCAR3, BCAS1, BCAS3, BCAT1, BCR, BDNF, BICC1, BICD2, BIRC6, BLMH, BLTP3B, BLVRA, BMP2K, BPNT1, BRAF, BRCA1, BRCA2, BRIP1, BUB1, BUB1B, BZW2, C1orf116, C1orf198, C6orf132, CACUL1, CAD, CALCOCO2, CAMK2D, CAMK2G, CAMSAP1, CAMSAP2, CAMSAP3, CAND1, CAP1, CAPG, CAPRIN1, CAPZA1, CAPZA2, CAPZB, CARD11, CARD6, CARMIL1, CARS1, CASP8, CAST, CAT, CAV1, CAVIN1, CC2D1A, CC2D1B, CCDC102A, CCDC186, CCDC22, CCDC43, CCDC6, CCP110, CCT2, CCT3, CCT4, CCT5, CCT6A, CCT8, CD2AP, CDC123, CDC16, CDC20, CDC25C, CDC37, CDC37L1, CDC42BPB, CDH20, CDK1, CDV3, CEBPZ, CECR2, CELF1, CENPH, CEP152, CEP164, CEP170, CEP170B, CEP350, CEP41, CEP43, CEP55, CEP68, CEP85, CEP97, CFAP36, CFAP43, CFL2, CGN, CHAMP1, CHMP2B, CHMP4B, CHMP5, CIAPIN1, CIP2A, CKAP2, CKAP2L, CKAP5, CLASP1, CLASP2, CLIC1, CLINT1, CLIP1, CLIP2, CLMN, CLTC, CNN2, CNN3, CNNM2, CNOT1, CNOT11, CNOT12, CNOT2, CNOT6, CNOT8, COBL, COBLL1, COG1, COL17A1, COPA, COPB1, COPB2, COPG2, CORO1B, CORO1C, CORO7, CPAP, CPEB4, CPNE5, CPSF3, CRIP2, CRMP1, CSDE1, CSK, CSNK1A1, CSRP1, CSTF2, CTDSP2, CTNNA1, CTNNB1, CTNND1, CTTN, CTTNBP2, CTTNBP2NL, CTU2, CUL4A, CUX1, CXADR, CYLD, CYP1B1, CYP4A11, CYP4F22, DAB2, DBN1, DBNL, DBT, DCLK1, DCP1A, DCP1B, DCTN1, DCTN2, DCTN4, DDX17, DDX19A, DDX39B, DDX3X, DDX4, DDX41, DDX59, DDX6, DENND2C, DENND4C, DENND6A, DENND6B, DEPDC7, DES, DGKA, DHX29, DHX38, DIAPH2, DKC1, DLG1, DLG5, DLGAP5, DLST, DMD, DNAJC13, DNM1L, DOCK1, DOCK5, DOCK6, DOCK7, DOK1, DPYSL2, DPYSL3, DRG1, DRG2, DSC2, DSC3, DSG2, DSP, DST, DVL2, DVL3, DYNC1H1, DYNC1I2, DYNC1LI1, DYNC1LI2, ECE2, ECHDC1, ECT2, EDC3, EDC4, EEF1D, EEF2, EEF2K, EFHD1, EFHD2, EFL1, EFNB1, EFTUD2, EGFR, EHBP1, EHBP1L1, EHD1, EHD3, EIF2A, EIF2AK2, EIF2AK3, EIF2B1, EIF2S1, EIF3A, EIF3C, EIF3D, EIF3E, EIF3F, EIF3G, EIF3H, EIF3J, EIF4B, EIF4EBP3, EIF4G1, EIF4G2, EIF4G3, EIF5, EIF5A, ELP1, ELP4, EMD, EML4, EMSY, ENAH, ENDOD1, ENO2, EP400, EPB41, EPB41L1, EPB41L2, EPB41L5, EPG5, EPHA2, EPN2, EPRS1, EPS15, EPS15L1, EPS8, EPS8L1, EPS8L2, ERBB2, ERBIN, ERC1, ERCC6L, ESRP1, ESYT1, ESYT2, ETF1, EVL, EVPL, EXO5, EXOC4, EXOC7, EXOSC10, EXOSC9, EZR, FAM107B, FAM110B, FAM114A2, FAM120A, FAM135A, FAM184B, FAM193A, FARSB, FASN, FCHO2, FERMT2, FGD4, FGD6, FHIP1A, FHL2, FHOD1, FIGNL1, FKBP15, FLNA, FLNB, FLNC, FLOT2, FLRT2, FLT1, FNBP1L, FOXO1, FOXO3, FRMD4B, FRYL, FUBP3, FXR1, FYCO1, G3BP1, G6PD, GAB1, GAK, GAPVD1, GARRE1, GBE1, GBP6, GCLC, GCN1, GDI2, GEMIN5, GEN1, GFAP, GGA3, GIGYF2, GINS4, GIT1, GIT2, GLO1, GLRX3, GMPS, GNB2, GOLGA3, GOLGA4, GOLGA5, GOLGB1, GOLPH3L, GPATCH1, GPBP1L1, GPRIN1, GPSM2, GRAMD2B, GRK2, GSPT1, GTF2A1, GTSE1, H1-4, H2AX, H3-3B, HACD3, HADHA, HAUS3, HAUS6, HAUS8, HBS1L, HCFC1, HDLBP, HEATR5B, HEBP1, HELLS, HELZ, HGS, HIVEP1, HIVEP2, HMMR, HNF1B, HNRNPA1, HNRNPA2B1, HNRNPA3, HNRNPAB, HNRNPD, HNRNPF, HNRNPH1, HNRNPH2, HNRNPL, HNRNPM, HNRNPR, HNRNPU, HPS5, HS1BP3, HSP90AA1, HSP90AB1, HSPA1A, HSPA4, HSPA4L, HSPA5, HSPA8, HSPA9, HSPD1, HSPH1, IARS2, IBTK, IDO1, IFFO2, IFIH1, IFRD1, IFT74, IGBP1, IK, ILKAP, IMPDH2, INPP5B, INPP5F, INPPL1, INTS7, IPO7, IQGAP1, IRAK1, IRS2, ISG15, IST1, ITGA2, ITGAX, ITGB1, ITPRID2, ITSN2, JCAD, JPT1, JUND, JUP, KANK1, KANK2, KIAA0930, KIAA1191, KIAA1217, KIAA1671, KIDINS220, KIF11, KIF13B, KIF14, KIF15, KIF1B, KIF23, KIF2C, KIF5A, KIF5B, KLC1, KLHL13, KNL1, KNTC1, KPNA3, KPNA4, KPNB1, KRT10, KRT14, KRT18, KRT19, KRT23, KRT78, KRT8, KRT80, KTN1, LAD1, LARP1, LARP1B, LARP4, LASP1, LATS1, LBR, LIMA1, LIMD1, LIMS1, LLGL1, LMNA, LMO7, LPP, LRBA, LRCH3, LRRC7, LRRFIP2, LRSAM1, LSM14B, LTA4H, LTV1, LUZP1, LYPLA2, LZIC, LZTS2, MACC1, MACF1, MADD, MAGED1, MAGED2, MAGI3, MAP2, MAP3K1, MAP3K7, MAP4, MAP4K4, MAP7, MAP7D1, MAP7D3, MAPK8IP3, MARVELD2, MAST4, MASTL, MAT2A, MB21D2, MCCC1, MDM4, MED13, MED15, MED23, MET, MFAP1, MGA, MICAL3, MICALL2, MID1IP1, MINK1, MIOS, MISP, MITF, MKI67, MLXIP, MNMIP1, MOB1B, MPDZ, MPHOSPH10, MPHOSPH8, MPP1, MPRIP, MRE11, MRPS31, MRTFA, MRTFB, MSN, MTCL1, MTFR1, MTFR1L, MTFR2, MTHFD1, MTMR3, MTMR4, MTR, MTUS1, MVP, MX2, MYH10, MYH11, MYH14, MYH9, MYO19, MYO1B, MYO1C, MYO1D, MYO1E, MYO6, MYO9A, MYOF, N4BP1, N4BP2, NACA, NANP, NAP1L1, NAP1L4, NAV1, NAV2, NAV3, NCAPG, NCAPH, NCK1, NCKAP5, NDC80, NDRG1, NDUFAF7, NECAP2, NECTIN2, NEDD1, NEDD4, NEDD4L, NEFH, NEFM, NEK1, NEK9, NEXN, NF2, NHERF1, NHP2, NHS, NHSL1, NIBAN2, NMT1, NOTCH2, NPLOC4, NPM1, NQO1, NRM, NT5C2, NUCLEOLIN, NUDC, NUDT5, NUFIP2, NUMA1, NUMB, NUMBL, NUP133, NUP153, NUP188, NUP205, NUP214, NUP54, NUP58, NUP62, NUP88, NUP98, OBI1, OCRL, OFD1, OGA, OGDH, OGDHL, OPTN, OSBPL10, OSBPL11, OSBPL3, OSBPL9, OSTF1, OTUD4, OXR1, OXSR1, PABPC1, PABPC1L, PABPC4, PACS1, PAICS, PAK1, PAK2, PAK3, PALLD, PALM, PALM2AKAP2, PALM3, PALS1, PAN3, PARD3, PARD3B, PARG, PARVA, PASK, PATJ, PATL1, PBDC1, PC, PCBP1, PCBP2, PCBP3, PCBP4, PCCA, PCCB, PCDH1, PCLO, PDAP1, PDCL3, PDE4DIP, PDLIM1, PDLIM5, PEAK1, PEX3, PEX5, PFKL, PFKM, PFN1, PHACTR4, PHAF1, PHLDB1, PHLDB2, PHYHIPL, PICALM, PIK3C2A, PKLR, PKM, PKN1, PKN2, PKP2, PKP3, PKP4, PLA2G4A, PLAA, PLEC, PLEK2, PLEKHA5, PLEKHA6, PLEKHG3, PLEKHH2, PLEKHN1, PLEKHO2, PLIN2, PLIN3, PLK1, PNPLA8, POLA1, POLR2A, POLR2B, POLRMT, PPAT, PPFIBP1, PPID, PPL, PPME1, PPP1CC, PPP1R12A, PPP1R13B, PPP1R13L, PPP1R15B, PPP1R9A, PPP1R9B, PPP2R2A, PPP2R3A, PPP2R5A, PPP2R5D, PPP3CA, PPP3CB, PPP4R1, PPP6R1, PPP6R2, PPP6R3, PRDX1, PRDX2, PRDX4, PRDX6, PRIM2, PRKAR2A, PRMT5, PRPF40A, PRPH, PRR9, PRRC1, PRRC2A, PRRC2B, PRRC2C, PRUNE1, PSD3, PSMB10, PSMD1, PSMD14, PSMD2, PTBP1, PTBP3, PTK2, PTPN12, PTPN13, PTPN14, PTPN23, PTPN6, PUF60, PUM1, PUM2, PXN, PYM1, RAB10, RAB11FIP1, RAB11FIP2, RAB11FIP5, RAB1A, RAB3GAP2, RAB5B, RABGAP1, RACK1, RAD21, RAI14, RAN, RANBP2, RANBP3, RAP2A, RAP2B, RAPGEF2, RAPGEF6, RAPH1, RASA1, RASAL1, RASAL2, RBBP6, RBM22, RBM44, RBM47, RBSN, RC3H1, RDX, RERE, RGL3, RHEB, RIC8B, RINT1, RIPK1, RIPOR3, RNF121, RNF214, RNF25, ROCK1, ROCK2, ROGDI, RPA1, RPAP3, RPL11, RPL12, RPL15, RPL22, RPL23, RPL3, RPL6, RPL9, RPLP0, RPRD2, RPS14, RPS16, RPS17, RPS2, RPS20, RPS23, RPS27L, RPS3, RPS3A, RPS6KA1, RPS6KC1, RPS8, RRM2, RRM2B, RTN4, RUFY1, RUVBL1, S100A11, S100A6, SACK1B, SACK1H, SAMD4B, SASS6, SCAMP1, SCEL, SCFD1, SCFD2, SCRIB, SCYL1, SCYL2, SDCBP, SEC13, SEC14L2, SEC16A, SEC22B, SEC23IP, SEC24A, SEC24B, SEC31A, SECISBP2, SECISBP2L, SEPTIN9, SERBP1, SERPINH1, SF1, SF3A3, SF3B1, SF3B3, SFN, SGSM3, SH3BP2, SH3BP4, SH3GL1, SH3KBP1, SH3PXD2A, SH3PXD2B, SH3RF1, SHCBP1, SHROOM1, SHROOM2, SHROOM3, SHROOM4, SIK3, SIKE1, SIMC1, SIPA1, SIPA1L1, SIPA1L2, SIPA1L3, SKA1, SKA3, SKP1, SLAIN2, SLC12A6, SLC16A7, SLC20A1, SLC25A31, SLC2A1, SLC30A6, SLC4A7, SLC7A6OS, SLC9A3, SLITRK4, SLITRK5, SLK, SMAD9, SMAP1, SMC4, SMCR8, SMG7, SMG9, SMTN, SMYD4, SNAP23, SNAP29, SNAP91, SNCG, SND1, SNF8, SNRPD2, SNRPE, SNRPF, SNRPN, SNUPN, SNX1, SNX2, SNX27, SNX5, SNX6, SNX7, SNX9, SORBS1, SORBS2, SOWAHC, SPAG5, SPAG9, SPART, SPATA2, SPC25, SPDL1, SPECC1L, SPICE1, SPTAN1, SPTBN1, SPTBN2, SPTBN4, SQOR, SQSTM1, SRBD1, SREBF2, SRGAP1, SRGAP2, SRP54, SRP68, SRPRA, SSH1, SSH2, SSH3, SSR4, SSRP1, STAM, STAMBP, STAMBPL1, STARD13, STAT1, STAT2, STAT3, STAT5A, STAT6, STAU1, STAU2, STIL, STIM1, STK10, STK24, STMN1, STOM, STRIP1, STRN, STRN3, STRN4, STXBP5, SVIL, SWAP70, SYAP1, SYK, SYMPK, SYNCRIP, SYNE2, SYNJ1, SYNJ2, SYNM, SYNPO, SYNRG, SYTL2, SYTL4, SYTL5, TAB1, TAB2, TACC1, TACC2, TACC3, TAF15, TAF7, TAF9, TAGLN, TAGLN2, TANC1, TANC2, TANK, TARDBP, TARS3, TBC1D10A, TBC1D10B, TBC1D15, TBC1D5, TBCB, TBCC, TBCE, TCF12, TCP1, TDRP, TEKTL1, TES, TFCP2, TFDP1, TFG, TGS1, THBS1, TIMM44, TIPRL, TJP1, TJP2, TKT, TLN1, TLN2, TMEM33, TMF1, TMOD3, TMPO, TNK1, TNPO1, TNPO2, TNRC6A, TNRC6B, TNS1, TNS3, TNS4, TOB2, TOP2A, TOP2B, TOR1AIP1, TOX4, TP53BP2, TPMT, TRAP1, TRAPPC12, TRAPPC9, TRIM25, TRIM4, TRIO, TRIP11, TRIP4, TRIP6, TSC1, TSC22D1, TTC28, TTF2, TTK, TUBA1C, TUBA4A, TUBB, TUBB1, TUBB2B, TUBB3, TUBB4B, TUBB6, TUFM, TWF1, TWF2, TXN, TXNIP, UACA, UBA5, UBAP2, UBAP2L, UBC, UBE2O, UBP1, UBR4, UBXN4, UCP3, UEVLD, UNC45A, UNK, UPF1, UPRT, USH1C, USO1, USP10, USP14, USP15, USP4, USP47, USP5, USP6NL, USP7, USP8, UTP14A, VAPA, VASP, VCL, VCP, VCPIP1, VDAC2, VDAC3, VIM, VPS13C, VPS37A, VPS8, WASF2, WASHC2C, WASL, WDR36, WDR37, WDR43, WDR45, WDR77, WEE2, WIPI1, WIPI2, WNK1, WWC1, WWTR1, XAB2, XIAP, XRN1, YTHDC2, YTHDF2, YTHDF3, YWHAZ, ZC3H14, ZC3H7A, ZC3HAV1, ZFHX3, ZFP36L2, ZFP91, ZFR, ZFYVE1, ZFYVE16, ZFYVE19, ZNF148, ZNF598, ZNF638, ZW10, ZWILCH, ZYX
